Paper: PMC12656345
Source: Rummagene, which extracts columns of genes from supplementary tables. Genes are given as human symbols even where the study used another organism, and not in the table's order.

Column: sensors-25-06847.nxml-Table_2-Class_Label
Genes (8): C12orf57, C2, C3, C4A, C5, C6, C7, C9
